Gene lists read by software from the paper's tables and supplementary files (Rummagene). Names were converted to human gene symbols, whatever the organism studied; row order is not kept.

Genes (5): BACH2, IRF4, PAX5, PRDM1, XBP1
Column: elife-83578-supp1.docx-0-Genes
Caption: (Souwer et al., 2009). Primers were developed to span exon-intron junctions and then validated (**Supplementary file 1**)  Primer sequences

Paper: PMC10005767
